Paper: PMC7823834
Source: Rummagene, which extracts columns of genes from supplementary tables. Genes are given as human symbols even where the study used another organism, and not in the table's order.

Column: cells-10-00039.nxml--Targets
Caption: cell sensitivity to treatment. Several deregulated miRNAs are associated with drug resistance in CRC (**Table 1**)  Drug resistance-associated miRNAs in CRCPDCD4 TIAM1 PTEN TGFBR2CDC25ANF-kBBcl-2; IGF-1R-SIRT1DPYDIGF-1RBIMTYMSBNIP2FOXM1Cyclin D MycE2F
Genes (7): DPYD, NFKB1, TYMS, BNIP2, BCL2L11, FOXM1, SIRT1
